Paper: PMC9768341
Source: Rummagene, which extracts columns of genes from supplementary tables. Genes are given as human symbols even where the study used another organism, and not in the table's order.

Column: fnmol-15-1039990.pdf-11-Name
Genes (7): STRN3, NOVA1, COCH, SCFD1, FOXG1, G2E3, PRKD1
